Paper: PMC4601564
Gene lists read by software from the paper's tables and supplementary files (Rummagene). Names were converted to human gene symbols, whatever the organism studied; row order is not kept.

Column: v1.xml-Table_4-Protein
Genes (17): AP1G1, ASCC3, FUBP3, GON4L, GSX1, MPC2, NECTIN1, NEDD8, NEFH, OPRK1, RIDA, SCN2A, SEPTIN4, SLC14A1, STX7, SYT2, UQCRB

Column: v1.xml-Table_4-Gene_Name
Genes (28): AP1G1, ASCC3, CACNB4, CCDC87, FARSA, FUBP3, GABRA1, GCLC, GON4L, HPCAL4, KRT1, KRT10, MPC2, NDUFB9, NECTIN1, NEDD8, NEFH, OPRK1, PRKAR1A, RAPGEF2, RIDA, SCN2A, SEPTIN4, SLC14A1, STX7, SYT2, TMEM205, UQCRB
